Paper: PMC12508434
Gene lists read by software from the paper's tables and supplementary files (Rummagene). Names were converted to human gene symbols, whatever the organism studied; row order is not kept.

Column: 41467_2025_64010_MOESM7_ESM.xlsx-Fig_3-Fig_3h; 41467_2025_64010_MOESM7_ESM.xlsx-Fig_3-Fig_3i
Genes (11): BBS9 C12orf57 C2 C3 C4A C5 C6 C7 C9 PLAC8 SUPT20H

Column: 41467_2025_64010_MOESM7_ESM.xlsx-Sup_Fig_11-Sup_Fig_11a; 41467_2025_64010_MOESM7_ESM.xlsx-Sup_Fig_12-Sup_Fig_12a; 41467_2025_64010_MOESM7_ESM.xlsx-Sup_Fig_13-Sup_Fig_13a; 41467_2025_64010_MOESM7_ESM.xlsx-Sup_Fig_14-Sup_Fig_14a; 41467_2025_64010_MOESM7_ESM.xlsx-Sup_Fig_14-Sup_Fig_14d
Genes (5): C12orf57 C2 C6 C9 PLAC8

Column: 41467_2025_64010_MOESM7_ESM.xlsx-Sup_Fig_11-Sup_Fig_11c; 41467_2025_64010_MOESM7_ESM.xlsx-Sup_Fig_12-Sup_Fig_12c; 41467_2025_64010_MOESM7_ESM.xlsx-Sup_Fig_13-Sup_Fig_13c; 41467_2025_64010_MOESM7_ESM.xlsx-Sup_Fig_14-Sup_Fig_14b; 41467_2025_64010_MOESM7_ESM.xlsx-Sup_Fig_14-Sup_Fig_14e
Genes (6): BBS9 C2 C5 C7 C9 PLAC8

Column: 41467_2025_64010_MOESM7_ESM.xlsx-Sup_Fig_11-Sup_Fig_11d; 41467_2025_64010_MOESM7_ESM.xlsx-Sup_Fig_12-Sup_Fig_12d; 41467_2025_64010_MOESM7_ESM.xlsx-Sup_Fig_13-Sup_Fig_13d
Genes (8): C2 C3 C4A C5 C6 C7 C9 PLAC8

Column: 41467_2025_64010_MOESM7_ESM.xlsx-Sup_Fig_11-Sup_Fig_11e; 41467_2025_64010_MOESM7_ESM.xlsx-Sup_Fig_12-Sup_Fig_12e; 41467_2025_64010_MOESM7_ESM.xlsx-Sup_Fig_13-Sup_Fig_13e; 41467_2025_64010_MOESM7_ESM.xlsx-Sup_Fig_14-Sup_Fig_14c; 41467_2025_64010_MOESM7_ESM.xlsx-Sup_Fig_14-Sup_Fig_14f
Genes (6): C12orf57 C2 C7 C9 PLAC8 SUPT20H
